Paper: PMC12738433
Gene lists read by software from the paper's tables and supplementary files (Rummagene). Names were converted to human gene symbols, whatever the organism studied; row order is not kept.

Column: 18_2025_5975_MOESM3_ESM.xlsx-Sheet1-Unique_to_dATG_vs_KO
Genes (61): HTR1D NRG4 RTL5 ANK1 CCL2 TOX2 PHLDA2 ZNF488 CHST2 OR51E2 UPK1B SLC8A1 KCNB1 NR1H4 SLC30A3 RAP1GAP2 MAGED4B PCDHGA2 ARMCX4 BEST3 HS3ST3B1 KCNH2 SPP1 TNIK ADGRL3 XYLT1 TCEAL8 BMP2 SOX8 MMP7 PDK4 EVC2 LSAMP MAMLD1 SBK2 CACNG4 EFR3B COL21A1 FMN2 LOXL2 MYO1D TMEM98 PYCARD HSD3B7 MT1X GBP1 FA2H IGFBP2 COL11A1 DISP2 CCND3 LAT2 ZNF773 NPY2R EPHB6 NRG2 GATA3 SLC4A8 GRIP2 ARSI H2BC11

Column: 18_2025_5975_MOESM3_ESM.xlsx-Sheet1-Unique_to_WT_vs_KO
Genes (75): OLFML3 FAM43A ALX1 LRIG1 TIPARP COL4A4 CCDC85A FRMD4A H2BC21 CERKL ADAM22 CTSO SERTAD4 OXTR H1-2 GUCY1B1 RBMS3 LHFPL6 SH3BP5 LAYN IL31RA APLN GFPT2 ZNF304 ABCA12 SH2B3 LGALS3BP TOX LY6K ANK2 STMN3 C3 ANTXR2 PLAU CA8 ETV1 SALL1 TTYH2 S100A3 CD14 OSR1 PEAR1 ZFP92 H4C9 FOSL1 H4C14 PRODH2 SCN3A PDGFB MARK1 SOBP HAS3 SYT6 MYH15 STK26 EVA1A TSPAN5 OSBP2 KRT83 ALOXE3 CPM SDK1 NTNG2 CRYAB ALPP CREB3L1 IRAK2 DSEL SULT1A1 CHL1 SPARC EBF3 HLX AK4 KCNN4

Column: 18_2025_5975_MOESM3_ESM.xlsx-Sheet1-Common_list
Genes (63): ZNF331 EBI3 NES FHOD3 METRNL GREM1 MOXD1 CNIH3 PRKAR2B SCG2 TUBA1A SPOCD1 ADGRE1 CAV1 GNG2 FOXQ1 SLC16A2 TNC EPHX4 DPYD SLC6A17 UST ERBB3 CDCP1 FOXL1 ABLIM3 CRACR2A SLC6A15 PDGFC ZNF845 SLC5A5 NIPAL4 DENND2A FOXA3 CTTNBP2 SFRP5 RRAD MICAL2 ZNF548 PTX3 TMEM158 MOK GALNT9 EFNB2 CORO2B JAZF1 RFTN1 ACSL5 DENND1C RNF182 CYP39A1 EFEMP1 SLC26A9 EIF4E3 KCNMB4 COL4A3 OAS1 TNFRSF9 NR5A2 FHL1 CEACAM5 GOLGA7B ALOX5AP

Column: 18_2025_5975_MOESM4_ESM.xlsx-WT_vs_C3KO-gene_name
Genes (138): SERTAD4 AK4 COL4A4 OXTR CA8 ALX1 ZNF845 SLC16A2 S100A3 NTNG2 KCNMB4 NR5A2 TOX CRYAB PRKAR2B COL4A3 ETV1 PDGFC CEACAM5 RNF182 TUBA1A LRIG1 METRNL CDCP1 SDK1 GOLGA7B CAV1 ABLIM3 HLX SYT6 GREM1 EVA1A ANTXR2 ABCA12 SLC26A9 IRAK2 SPOCD1 EFEMP1 SLC6A17 TNFRSF9 PTX3 EBF3 PDGFB RFTN1 SCN3A CERKL ANK2 ALOXE3 KRT83 LGALS3BP ADAM22 KCNN4 CNIH3 APLN H1-2 RBMS3 NES RRAD GNG2 PLAU CTSO LHFPL6 ZNF304 SLC5A5 SH2B3 MOXD1 SPARC H4C9 MICAL2 SALL1 JAZF1 ZNF548 DENND2A GUCY1B1 ADGRE1 TIPARP OLFML3 ERBB3 EPHX4 EFNB2 IL31RA CPM CCDC85A SLC6A15 PEAR1 LAYN TSPAN5 CORO2B ALOX5AP OSBP2 HAS3 TMEM158 OAS1 DSEL UST ACSL5 OSR1 SH3BP5 CHL1 SOBP NIPAL4 TTYH2 MYH15 TNC CREB3L1 MOK ZNF331 FOXQ1 FOXA3 FRMD4A DPYD C3 DENND1C SCG2 MARK1 H4C14 LY6K STK26 SFRP5 FHOD3 H2BC21 FAM43A FOXL1 SULT1A1 ZFP92 CYP39A1 ALPP CTTNBP2 FHL1 GFPT2 PRODH2 CRACR2A EBI3 EIF4E3 STMN3 CD14 FOSL1 GALNT9

Column: 18_2025_5975_MOESM4_ESM.xlsx-C3KO_vs_dATG-gene_name
Genes (136): NRG2 CD14 NTNG2 ANK1 OSR1 CA8 OR51E2 FMN2 ZNF488 FRMD4A TCEAL8 ZFP92 OSBP2 AK4 HLX CHST2 CRYAB MAMLD1 GFPT2 ALOXE3 SCN3A LGALS3BP SOBP H1-2 SH2B3 ALPP IGFBP2 CCL2 ABCA12 CPM OLFML3 GBP1 ETV1 ARMCX4 GRIP2 PYCARD HTR1D FA2H TSPAN5 OXTR ADAM22 NR1H4 MARK1 EVA1A LHFPL6 CREB3L1 LAYN FAM43A GUCY1B1 SULT1A1 APLN COL21A1 SOX8 TIPARP PRODH2 KCNB1 SLC30A3 SPARC H2BC11 EFR3B SH3BP5 CTSO LAT2 SERTAD4 TTYH2 FOSL1 NPY2R IRAK2 ADGRL3 LOXL2 CHL1 H4C9 ZNF773 C3 IL31RA KRT83 HS3ST3B1 S100A3 STK26 SLC8A1 EBF3 ZNF304 TOX2 HAS3 BEST3 ANTXR2 SALL1 STMN3 PLAU LSAMP EPHB6 TMEM98 HSD3B7 PEAR1 MAGED4B UPK1B ALX1 KCNH2 MYH15 XYLT1 KCNN4 LY6K NRG4 SBK2 COL11A1 TNIK PDGFB PDK4 SDK1 PCDHGA2 RBMS3 CERKL MMP7 COL4A4 H2BC21 DISP2 MT1X CCND3 LRIG1 SYT6 ANK2 SLC4A8 SPP1 CCDC85A EVC2 MYO1D CACNG4 RTL5 RAP1GAP2 DSEL TOX H4C14 PHLDA2 ARSI GATA3 BMP2

Column: 18_2025_5975_MOESM5_ESM.pdf-1-Upstream_regulator
Genes (14): EDN1 TNF WNT3A KLF6 TLR3 TP53 EGF HMG20A F2 FTO SMAD3 STX18 IL1B YAP1

Column: 18_2025_5975_MOESM5_ESM.pdf-2-Upstream_regulator
Genes (15): FGF2 IL1B SMARCA4 AGT NUPR1 EGF KCNJ2 KLF6 RELA STX18 IL4 F2 EDN1 TNF HMG20A
